Paper: PMC11587744
Source: Rummagene, which extracts columns of genes from supplementary tables. Genes are given as human symbols even where the study used another organism, and not in the table's order.

Column: 12885_2024_Article_13177.nxml-Table_1-Gene
Genes (10): ADCY1, BGN, COL4A2, MCF2L, PRDM16, PXDNL, RPTOR, SDK1, TMEM132C, VWF

Column: 12885_2024_Article_13177.nxml-Table_2-Gene
Genes (15): ACSBG1, BANK1, CHAC1, CPED1, CSRNP3, DENND1B, FGF13, FUT1, GDAP1L1, INHBE, LAMA5, MYO7B, SIPA1L2, SLC6A12, VIL1

Column: 12885_2024_Article_13177.nxml-Table_3-Genes; 12885_2024_13177_MOESM3_ESM.xlsx-SUPPLEMENTARY_TABLE_3_1-Supplementary_Table_3_The_full_results_of_integrated_analysis_of_results_from_circle-seq_and_RNA-seq
Genes (19): CMTM4, COL6A3, CROCC, DTX1, IL21R, JPH2, KLC4, MARCO, MPP2, NEDD9, PTPRN2, PTPRS, SARDH, SERINC2, SHANK2, SLCO5A1, STARD13, SVIL, TBXAS1

Column: 12885_2024_13177_MOESM1_ESM.xlsx-SUPPLEMETARY_TABLE_1_2-Unnamed_15
Genes (368): A4GALT, AATF, ABR, ABTB3, ADAMTS14, ADARB2, ADCY1, ADCY9, ADD2, ADGRD1, AGAP1, AGBL4, AGPAT3, AKAP8, ANO2, ANO4, AP2A2, APC, ARPP19, ARRDC1, ASIC2, ASMT, AXIN1, B4GALT6, BAHCC1, BGN, BID, BRF1, C10orf90, C17orf67, CACNA1C, CACNA1I, CAMK1D, CAMTA1, CAPN14, CAPN15, CCDC149, CCDC197, CCDC40, CCDC63, CCDC85C, CCL17, CCNYL1, CD226, CD300C, CDH4, CDK14, CDK5RAP1, CDK6, CENPK, CGNL1, CHRM2, CLPB, CLSTN2, CMIP, CMTM4, CNR2, COG6, COL15A1, COL18A1, COL27A1, COL4A2, COL5A1, COL6A3, COQ8B, CRABP2, CRACD, CRMP1, CROCC, CROCC2, CRTAC1, CSMD1, CSMD2, CTBP1, CXCL2, CYFIP1, CYFIP2, CYP11B2, CYP4V2, DCAF8, DCLK1, DGKI, DHRSX, DHX38, DLGAP2, DLGAP4, DNAJC3, DNASE2, DNER, DOK6, DPYSL2, DRC4, DSCAM, DTNA, DTX1, DUSP8, EEFSEC, EGFR, EHMT1, ELAPOR1, ELMO1, EPB41L1, EPHA2, EPHX3, EXPH5, FAM3D, FAM53A, FANCA, FARSA, FBXL15, FBXW8, FLYWCH1, FMN2, FOSB, FRMPD1, FRY, FSTL4, FURIN, GALNT11, GALNT16, GALNT9, GATAD2B, GATD3, GDF5, GET4, GLIS1, GMEB1, GPR139, GPR173, GPRC5B, GRAMD1B, GRID2, GRIK3, GRIN1, GRK5, GTF3C2, HDAC11, HDAC9, HIVEP3, HS6ST1, HS6ST3, HSF2BP, ICOSLG, IGF2R, IGLON5, IL21R, IL27, INPP5A, INTS15, IQSEC1, ISM1, ITGA3, ITGAE, ITIH5, IYD, JPH2, KCNAB2, KCNJ15, KDELR1, KIAA1217, KIF20A, KIZ, KLC4, KLHL24, KY, L3MBTL2, LAT2, LDLRAD4, LMBR1, LNPK, LRFN2, LRP3, LRRC38, LZTR1, MAB21L4, MACROH2A2, MAD1L1, MAN1C1, MAP2K2, MAP2K3, MAPKBP1, MAPT, MARCO, MASP2, MATN1, MCF2L, MGLL, MGRN1, MICAL2, MLX, MOCOS, MPP2, MPPED1, MS4A18, MSI2, MTAP, MTCH1, MTUS2, MX1, MYB, MYH14, MYH9, MYO1D, MYO3B, MYT1L, NAT16, NCOR2, NEDD9, NFASC, NHERF1, NID1, NKAIN1, NLGN2, NLRP1, NRAP, NRG3, NTM, NTN1, NTSR1, NYNRIN, ODAD1, OGDH, OGDHL, OR13J1, OR51D1, P4HB, PACS2, PADI4, PARP1, PAX7, PCBP3, PCDH7, PDE4D, PDE9A, PDPK1, PDXK, PDZRN4, PEPD, PEX5, PFKFB1, PFKL, PFKP, PHACTR3, PHF21B, PIGU, PIP5K1C, PKD1L2, PLXDC1, PMEPA1, POLR2L, PPIP5K1, PRCD, PRDM16, PRKAR1B, PRKCB, PRKCE, PTGIS, PTPRE, PTPRN2, PTPRS, PXDNL, RASGEF1A, RASGRF1, RBFOX1, RBFOX3, RBX1, RCN1, RHBDF1, RNF150, RNF213, RORC, RPL5, RPS6KA2, RPTOR, SAPCD2, SARDH, SBK1, SCRG1, SDHB, SDK1, SDK2, SERINC2, SEZ6L, SFMBT2, SH3BP2, SHANK2, SHISA6, SIL1, SIRT5, SLC12A7, SLC13A3, SLC16A14, SLC17A9, SLC25A44, SLC2A5, SLC30A3, SLC35A4, SLC35F3, SLC9D1, SLCO5A1, SLIT3, SMARCA4, SMIM35, SMYD3, SNED1, SNTG2, SORCS2, SOS1, SPATC1, SRP72, SSR2, STARD13, STAT5B, STAU2, STK31, SUFU, SULT4A1, SUOX, SVIL, TAB1, TAFA2, TAFA5, TAGLN2, TARS2, TBC1D14, TBC1D22A, TBCD, TBXAS1, TDRD15, TENM4, TFAP2E, THSD4, TMEM132C, TMEM255B, TMPRSS13, TNFRSF14, TNS3, TP53I11, TRABD2A, TRABD2B, TRAPPC9, TRPM1, TRPV1, TSPEAR, TTI1, TUBGCP3, TYSND1, U2AF2, UMODL1, UNC13A, USP39, VAV2, VWF, WDFY4, WDR4, WDR86, WNT3A, WNT7A, ZBTB2, ZCCHC24, ZDHHC14, ZFAT, ZFHX3, ZFP64, ZFR2, ZMIZ1, ZNF516, ZNF565

Column: 12885_2024_13177_MOESM2_ESM.xlsx-SUPPLEMENTARY_TABLE_2_1-Supplementary_Table_2_The_detailed_results_of_RNA-seq
Genes (1049): AAMDC, ABCA1, ABCA12, ABCA7, ABCB9, ABCD2, ABI3, ABLIM1, ABTB1, ACBD4, ACKR3, ACP4, ACSBG1, ACVR2A, ADAMDEC1, ADAMTS17, ADAMTS9, ADAP1, ADCY6, ADGRV1, ADM2, ADORA3, ADPRM, AEN, AFF3, AGRN, AIM2, AKAP1, AKAP14, AKAP17A, AKR1C1, AKR1C2, AKR1C3, ALDH1A1, ALDH1B1, ALDH7A1, ALK, AMACR, AMZ1, ANKDD1B, ANKRA2, ANKRD22, ANKRD31, ANKRD34A, ANKRD42, ANOS1, ANTXR2, ANXA2R, AP3S1, APBB2, APOL6, ARHGAP5, ARHGEF28, ARHGEF3, ARHGEF37, ARID4A, ARL4A, ARL5A, ARMCX3, ASB7, ASPHD2, ATAD3C, ATF3, ATL1, ATOSA, ATP2B1, ATP7B, ATP8A1, ATP9A, ATR, AVPR2, AXDND1, AXL, BAMBI, BANK1, BATF2, BAZ2B, BBC3, BBS12, BBS5, BCAR1, BCAT1, BCDIN3D, BCL2L15, BCL3, BCL6, BEST1, BFSP2, BLTP2, BLVRB, BOLA1, BRIX1, BSN, BTG1, BTG2, BTN2A2, BTNL9, BZW2, C12orf42, C16orf54, C16orf86, C17orf58, C19orf73, C1GALT1C1, C1orf74, C20orf204, C5AR1, C5orf34, C6orf52, C6orf58, CA13, CA14, CACNA1D, CACNG3, CALD1, CALHM2, CALHM3, CAMKK2, CAPN6, CAPS2, CARNMT1, CARS1, CASP4, CATSPERD, CAV1, CBLB, CBLN3, CBX4, CBX6, CCDC148, CCDC17, CCDC30, CCDC7, CCDC71L, CCDC73, CCL2, CCL20, CCL3, CCL3L1, CCL4, CCL7, CCNA1, CCND1, CCNG2, CCPG1, CCR10, CD163L1, CD200, CD27, CD302, CD36, CD3E, CD72, CDC14B, CDH23, CDK17, CDKN1A, CDKN1B, CDKN2AIP, CDKN2D, CEBPB, CEP19, CES5A, CFAP126, CFAP251, CFAP45, CFAP69, CHAC1, CHIC2, CHML, CHN1, CHRD, CHRFAM7A, CHRNA10, CHST12, CHST2, CIART, CKB, CLBA1, CLCN4, CLEC7A, CLGN, CLRN1, CLSPN, CLUH, CLVS1, CMKLR1, CMTM4, CNMD, COA4, COG3, COL5A2, COL6A3, CORO1B, CORO2A, CPED1, CPNE3, CPNE4, CRB3, CREB3L3, CREBRF, CROCC, CSE1L, CSF1, CSF2RB, CSRNP2, CSRNP3, CUX2, CYP4F2, CYP4F3, CYP7B1, CYSLTR1, DAB2IP, DCT, DDIT3, DDIT4, DDO, DDX3X, DENND1B, DENND2B, DENND5A, DGCR6, DHCR24, DHCR7, DHX9, DIPK2A, DLC1, DLGAP1, DMGDH, DNAH7, DNAI7, DNAJA1, DNAJB9, DNAJC12, DNAJC22, DNAJC9, DNAL4, DNTTIP2, DOCK3, DOCK9, DORIP1, DPP4, DPYD, DRC10, DRP2, DSG3, DTX1, DTX2, DTX3L, DUSP3, EBF1, EDA2R, EDEM1, EEIG2, EFNA5, EGLN3, EGR1, ELAVL2, ELF3, EMID1, EML1, ENC1, ENO3, EPAS1, EPB41L5, EPCAM, EPHA5, EPHX1, EPOP, EPPK1, EPS8, EPS8L2, EPSTI1, ERBB3, ERG, ERICH2, ERN1, ERP27, ESF1, ESPNL, ETFBKMT, ETS1, ETV1, ETV6, EVI5L, EVL, EXOC3L4, EZR, F5, FAAH, FABP4, FABP7, FAH, FAM111B, FAM131A, FAM167A, FAM169A, FAM217B, FAM219A, FAM229A, FAS, FAT1, FAT3, FBLN5, FBXL20, FBXO21, FBXO8, FCER1A, FCGRT, FCRL1, FCRL5, FDXACB1, FEM1C, FFAR2, FGD3, FGD6, FGF13, FGFR4, FGFRL1, FGGY, FGR, FHL2, FICD, FKBP14, FLACC1, FLRT1, FLT3, FN1, FNDC8, FOXO1, FOXP1, FOXRED2, FRAS1, FRAT1, FRMD3, FRMD4B, FRMPD3, FSBP, FTSJ3, FUCA1, FUT1, G3BP1, GAB2, GADD45A, GADD45B, GALNT12, GAS6, GATA1, GATAD1, GBP3, GDAP1L1, GDF15, GDPD3, GEMIN4, GEMIN6, GFI1B, GGACT, GGT6, GIMAP6, GINS4, GLMP, GLT8D2, GMFG, GNB3, GNL2, GOLPH3L, GPATCH4, GPBAR1, GPR183, GPR35, GPR65, GPRC5D, GRID1, GRIN2A, GSAP, GTPBP2, H1-2, H1-3, H1-4, H1-5, H2AC11, H2AC13, H2AC16, H2AC6, H2AC8, H2BC11, H2BC12, H2BC13, H2BC15, H2BC17, H2BC21, H2BC5, H3C10, H3C11, H3C12, H3C2, H3C3, H3C4, H3C6, H3C7, H4C1, H4C2, H4C5, HAGH, HAPLN3, HAVCR2, HBD, HBP1, HEATR1, HEPH, HES1, HEXIM2, HEY2, HGF, HHEX, HHLA2, HK2, HLA-DOB, HLF, HMGA2, HMGCR, HMGCS1, HMX2, HNF1A, HNF1B, HNF4G, HOOK2, HOXA1, HOXC4, HSD17B8, ID3, IDI1, IFI44, IFIT2, IFIT5, IFT57, IGF1R, IGFL1, IL10RA, IL18R1, IL19, IL1R2, IL21R, IL23A, IL5RA, IL6R, IL7R, ILDR2, INAVA, INHBC, INHBE, INSIG1, IPO7, IQSEC2, IRAG2, IRF1, IRF2BPL, IRF4, IRF9, IRS2, ITGA4, ITGAD, ITPKC, ITPR1, IVL, JADE3, JCAD, JDP2, JPH2, JUN, JUP, KANK1, KCND2, KCNMA1, KCNN2, KCNQ1, KCP, KCTD11, KDR, KIF26B, KIF5C, KIT, KLC4, KLF16, KLF4, KLF8, KLHL21, KLHL29, KLHL32, KLHL36, KLK3, KPNA3, KRCC1, KREMEN1, KRT5, KRT7, KSR1, LAIR1, LAMA1, LAMA2, LAMA5, LAMB1, LAMB3, LAMC3, LAX1, LBX2, LCE1E, LDLR, LEPR, LEUTX, LGALS14, LHFPL1, LHFPL2, LIF, LIN37, LMNTD2, LMO2, LMO4, LOXL2, LPCAT1, LRP1B, LRP2, LRRC31, LRRC37A3, LRRC46, LRRK2, LRTM3, LSAMP, LSMEM1, LST1, LTA, LTB, LY6G5B, LY9, LZTS1, MAB21L3, MACF1, MAGEB6, MAL, MAML2, MANEA, MAP1A, MAP6D1, MAP7D3, MAPK8IP1, MARCO, MAT1A, MBD6, MBNL2, MCTP2, MDN1, MFGE8, MIA2, MIIP, MIMS2, MIOX, MISO1, MLST8, MNT, MOB3B, MOK, MPL, MPP2, MPZL3, MR1, MS4A7, MSMO1, MST1, MST1R, MTCP1, MTG1, MTUS1, MUC12, MUC13, MUC16, MUC19, MXD1, MXD4, MYBBP1A, MYBPC2, MYCBPAP, MYH13, MYH6, MYLK, MYO10, MYO3A, MYO5C, MYO7B, MYRF, NAPSA, NBPF10, NCALD, NCAM2, NCF4, NCK2, NEB, NECTIN1, NEDD9, NEGR1, NEXN, NFE2L1, NFKBIL1, NHLRC4, NHSL1, NIBAN3, NIP7, NIPSNAP3B, NKG7, NLRP11, NLRP5, NLRP7, NOL3, NOL6, NOMO3, NOS1, NOS3, NOTCH3, NPAS1, NPAS2, NPAS4, NPHP3, NPW, NR2F1, NR4A2, NRG1, NRN1, NRXN3, NT5DC3, NT5E, NUDT16, NUDT18, NUDT7, NUGGC, NUMBL, NUP188, NUP35, NUTM1, NXF3, NYX, OAS1, ODAD3, ODAD4, OPN3, OR51I1, OSBPL10, OTOA, OTUD7B, OVGP1, P2RY10, PABPC1L, PABPC4, PAG1, PALLD, PANX1, PARM1, PARP15, PARP8, PARP9, PBX1, PC, PCGF1, PCK2, PCNX2, PCYOX1, PDCD1LG2, PDE1B, PDE1C, PDE3A, PDE4A, PDGFRA, PDGFRB, PDP2, PELI2, PEX11A, PGLYRP2, PGM2L1, PHF21A, PHLDA1, PHLDA3, PHOSPHO1, PIERCE2, PIGC, PIGW, PIK3R6, PILRA, PIPOX, PJA1, PKHD1L1, PLA1A, PLA2G6, PLAAT2, PLAAT4, PLCH1, PLCH2, PLD4, PLD6, PLEKHH3, PLK2, PLSCR1, PNRC1, POLD4, POLR1A, POLR2A, POLR3G, POMC, POPDC2, POU5F1B, PPCDC, PPM1M, PPP1R2B, PPP1R3F, PPP2R1B, PPP2R5B, PPP3CA, PPRC1, PRDM1, PREX2, PRKN, PRLR, PRPS2, PRRX1, PRSS27, PRSS57, PSD3, PTAFR, PTCH1, PTGES3L, PTP4A3, PTPN14, PTPRD, PTPRK, PTPRN, PTPRN2, PTPRS, PUS7, RAB26, RAB39B, RALGPS2, RAP1GAP2, RAPGEFL1, RASGRP2, RASGRP3, RASIP1, RBM12, RBM43, RBM44, RCHY1, REPS2, RERE, RFX1, RFX3, RGL2, RGS1, RGS16, RGS2, RHOV, RIN1, RIOK3, RIPOR2, RNF146, RNF19B, RNF215, RNF217, RNF43, RP9, RPS6KA6, RRP1B, RTP4, RWDD2A, RYR3, S100A9, S1PR4, SACS, SAMD9L, SARDH, SARM1, SCARB2, SCARF2, SCML1, SCN3A, SDR42E2, SELENON, SELENOP, SEMA3B, SEPSECS, SERINC2, SERPINA1, SERPINB10, SERPINB9, SESN2, SFN, SFXN1, SGMS1, SH2B2, SH2D3C, SH2D4B, SH2D6, SH3TC1, SHANK2, SHLD2, SHROOM3, SIGIRR, SIGLEC14, SIPA1L2, SIRPB1, SIRPD, SIRPG, SKI, SLA, SLAMF6, SLAMF7, SLC12A6, SLC16A1, SLC22A5, SLC25A15, SLC25A25, SLC25A42, SLC27A3, SLC27A4, SLC38A4, SLC39A10, SLC39A6, SLC3A2, SLC43A1, SLC45A3, SLC5A3, SLC60A1, SLC6A12, SLC6A16, SLC7A11, SLC7A7, SLC9A9, SLCO4A1, SLCO5A1, SMCO4, SMG9, SMIM14, SMIM45, SMIM47, SMO, SMOX, SNTA1, SNX24, SNX33, SOBP, SOCS3, SOHLH2, SPART, SPATA31D1, SPINT1, SPNS3, SPRY3, SPTBN2, SQOR, SRPK1, SRPK3, SSBP2, SSTR2, ST3GAL6, STAG3, STARD13, STARD5, STARD9, STAT2, STC2, STOML1, STS, STX5, STXBP6, SULF1, SULF2, SVIL, SYNCRIP, SYNJ2, SYNM, SYNPO, SYNPO2, SYNPO2L, SYT15, TACSTD2, TAGAP, TAS1R3, TAS2R19, TAS2R31, TBC1D16, TBC1D22B, TBC1D30, TBC1D4, TBC1D8B, TBL1Y, TBX3, TBXAS1, TCEA3, TCF12, TCF7L2, TCP11L2, TDRD12, TEK, TENT5C, TET1, TEX19, TEX22, TFEB, TFEC, TFRC, TGFB1, TGFB3, TGFBR2, TGIF1, TGM5, THAP6, THBS4, THEMIS2, THNSL1, THPO, TIMP3, TLR4, TLR7, TMBIM1, TMED6, TMEM100, TMEM106A, TMEM129, TMEM132B, TMEM145, TMEM154, TMEM163, TMEM17, TMEM200A, TMEM201, TMEM217, TMEM220, TMEM229B, TMEM42, TMEM51, TMEM65, TMEM92, TMEM97, TNFRSF1A, TNFRSF1B, TNFRSF9, TNFSF13B, TNFSF15, TNFSF4, TNIP3, TNNC1, TOGARAM1, TOM1L2, TP53I3, TP53INP1, TPO, TREML2, TRIB2, TRIB3, TRIM3, TRIM38, TRIM4, TRIM7, TRIP6, TRIQK, TRMT10C, TSC22D3, TSLIG3A, TSPAN11, TSPAN4, TSR1, TSSK6, TTC21A, TTC38, TTC39B, TTLL11, TTYH2, TTYH3, TUBB2A, TUBE1, TWF1, TXLNB, TYW1B, U2AF1L4, UAP1, UBALD2, UCP3, ULK2, UNC13B, UNG, UTP11, UTP20, VAMP4, VCAN, VIL1, VPREB3, VSNL1, VWA5A, WDR25, WDR3, WDR31, WDR5B, WHAMM, WHR1, WHRN, WNT10B, XAF1, XBP1, XKR6, YJU2B, YPEL2, YPEL5, ZBTB17, ZC3H6, ZC3HAV1, ZCWPW2, ZDHHC1, ZFAND2A, ZFAND3, ZFAND4, ZIC1, ZMAT3, ZMYM5, ZNF140, ZNF143, ZNF155, ZNF160, ZNF184, ZNF205, ZNF22, ZNF34, ZNF341, ZNF358, ZNF425, ZNF433, ZNF517, ZNF524, ZNF554, ZNF608, ZNF623, ZNF671, ZNF674, ZNF688, ZNF707, ZNF763, ZNF772, ZNF79, ZNF804A, ZNF821, ZNF878, ZNG1F, ZNRF3, ZSWIM4, ZSWIM5
